Source: Rummagene, which extracts columns of genes from supplementary tables. Genes are given as human symbols even where the study used another organism, and not in the table's order.

Genes (27): ADH4 H4C9 COL6A1 COL1A2 HSP90B1 P4HB MPO GATM COL1A1 GSTM1 CTSG VIM PDIA4 GOT1 CES1 PSME1 EPHX1 KRT7 GPD1 HSPA5 PTGR1 TF PDIA3 CALM1 MFAP4 APCS KRT19
Column: 12885_2016_Article_2650.nxml--Protein_Symbol
Caption: A total of 1998 proteins were identified from 14**2**  Total 30 differentially expressed proteins among three tissue typesBSCC/OSF (116:115)ANXA4 *MFAP4GATMCES1PSME1KRT19HIST1H4IVIMFLNA *KRT7COL1A2COL1A1GPD1LTB4DHCOL6A1MPOGOT1ADH4GSTM1CALM1CTSGHSP90B1PDIA3TFAPCSFGA *P4HBPDIA4EPHX1HSPA5

Genes (17): GATM KRT7 H4C16 CES1 FGA PTGR1 PDIA3 HSPA5 COL1A2 P4HB APCS GSTM1 GOT1 KRT19 ADH4 CTSG MPO
Column: 12885_2016_2650_MOESM4_ESM.xlsx-goIndexByGo_molecular_function-Protein

Genes (18): FGA CTSG VIM CES1 PDIA4 GATM MPO COL1A2 P4HB PDIA3 KRT19 PTGR1 APCS HSPA5 GOT1 ADH4 H4C16 KRT7
Column: 12885_2016_2650_MOESM4_ESM.xlsx-goIndexByGo_biological_process-Protein

Genes (12): KRT19 FGA ADH4 H4C16 VIM GOT1 KRT7 COL1A2 HSPA5 GATM P4HB MPO
Column: 12885_2016_2650_MOESM4_ESM.xlsx-goIndexByGo_cellular_component-Unnamed_4

Genes (11): CES1 PDIA4 GSTM1 HSP90B1 FLNA ADH4 CTSG GATM GOT1 FGA PSME1
Column: 12885_2016_2650_MOESM3_ESM.xls-pathwayIndexByPathway_kegg-Gene

Genes (36): KRT7 HSP90B1 CTSG H4C4 ADH4 H4C2 H4C3 H4C9 GSTM1 COL6A1 FLNA H4C14 H4C6 H4C8 ANXA4 H4C1 P4HB H4C11 H4C13 PDIA4 H4C12 GATM H4C16 MPO APCS KRT19 PSME1 H4C5 HSPA5 PDIA3 GOT1 COL1A2 H4C15 CES1 VIM FGA
Column: 12885_2016_2650_MOESM3_ESM.xls-pathwayIndexBySymbol-Unnamed_1

Paper: PMC4971621
